Paper: PMC9530788
Gene lists read by software from the paper's tables and supplementary files (Rummagene). Names were converted to human gene symbols, whatever the organism studied; row order is not kept.

Column: fmolb-09-998363.nxml--Client_Protein
Genes (7): CDC73, CDKN2A, DAXX, EIF4B, HSF1, NONO, SFPQ
